Paper: PMC5120459
Gene lists read by software from the paper's tables and supplementary files (Rummagene). Names were converted to human gene symbols, whatever the organism studied; row order is not kept.

Column: 12879_2016_Article_2044.nxml--DEGs
Caption: and that of one gene was significantly lower, in TR1A compared to TR2A (Table **3**)  DEGs in plasma after HCV infection in clearance group compared to those in chronically infected groupMIXL1SLC30A3SFRP5AC007879.2AD000091.2C12orf44HNF1A-AS1LBRMTMR1NLRP13PPP1R3GPRPSAP1RAB11FIP5RP11-436F21.1C11orf95HOXD13RP11-508M8.1CTC-504A5.1IRS4MANEALMCUSUV420H2_1SLC25A18GNAI1ADPRHL1CMTM4F10LPAR1LYSMD4RP11-886H22.1ATP12APOU4F1-AS1PRDM13ZXDAAC009495.4RP11–410N8.1ANKRD34BDPY19L3LINC00609RP11–180P8.3RP11–492E3.2TLX3ZFHX3SOHLH1SLC51ATCF15RP11–118B18.1ATP6V1G2RP11–435M3.2C4orf32ZC3H8ZXDBCHST10RP11–7F17.5TMEM52NEURLAP3B1
Genes (40): ADPRHL1, ANKRD34B, AP3B1, ATG101, ATP12A, ATP6V1G2, CHST10, CMTM4, DPY19L3, F10, FAM241A, GNAI1, HOXD13, IRS4, LBR, LPAR1, LYSMD4, MANEAL, MCU, MIXL1, MTMR1, NEURL1, NLRP13, PPP1R3G, PRDM13, PRPSAP1, RAB11FIP5, SFRP5, SLC25A18, SLC30A3, SLC51A, SOHLH1, TCF15, TLX3, TMEM52, ZC3H8, ZFHX3, ZFTA, ZXDA, ZXDB
